Source: Rummagene, which extracts columns of genes from supplementary tables. Genes are given as human symbols even where the study used another organism, and not in the table's order.

Genes (26): DMD, CXCL1, UBE2V1, DPP10, CTSG, ZBTB16, AGO2, CD59, NECTIN2, ALDOA, SERPINA1, LEF1, LGALS3BP, DMP1, GPR3, CDKN1A, S100A8, TH, PELI1, HLA-DRB5, CYTH4, FPR1, TSPAN15, COL4A1, GPNMB, NPAS3
Column: ijms-24-05909.nxml--Switch_Gene
Caption: DMP1 were linked to AD, PD, FTD, PD dementia, Creutzfeldt Jakob disease, and LBD (**Table 1**)  Association of loneliness-related switch genes with neurodegenerative and neuropsychiatric diseasesAGO2HLA-DRB5ALDOAS100A8CTSGCXCL1CYTH4PELI1FPR1NPAS3GPNMBTHCD59COL4A1ZBTB16TSPAN15DMDLEF1GPR3UBE2V1DPP10NECTIN2LGALS3BPCDKN1ASERPINA1DMP1

Paper: PMC10058494
